Gene lists read by software from the paper's tables and supplementary files (Rummagene). Names were converted to human gene symbols, whatever the organism studied; row order is not kept.

Genes (10): ATF4, BAP1, GPX4, NCOA4, OTUB1, ROS1, SAT1, SLC7A11, TP53, USP7
Column: fonc-12-989896.nxml--Factors
Caption: the regulators best characterized to date are described, and additional regulators are presented in **Table 1**  Critical factors of ferroptosis in gliomaGPX4GSHNrf2MRP1↑xCT↑P53USP7SAT1BAP1OTUB1Chen et al. (73)xCTATF4Chen et al. (76)ROSNCOA4FTH1↓YAP/TAZautophagy↑

Paper: PMC9557197
